Paper: PMC13416912
Gene lists read by software from the paper's tables and supplementary files (Rummagene). Names were converted to human gene symbols, whatever the organism studied; row order is not kept.

Column: IMT2-9999-e70154-s002.xlsx-S3-Unnamed_2; IMT2-5-e70154-s001.xlsx-S3-Unnamed_2
Genes (1166): GPR139, COX8A, CYCS, CTBP2, MAP3K8, OPRK1, UBA1, DHODH, CHEK2, FDFT1, NR4A1, ILK, KLKB1, BAZ2A, HCRTR1, CALY, NAMPT, MKNK2, CCNC, MELK, CCR5, TUBB1, CPB1, ABCB11, IGF1R, P2RX7, CYP26A1, LIPG, MDH2, FAP, NCOR2, NPC1L1, CPT1A, CYP26B1, VCAM1, FUT7, PLAU, CYP1B1, MCL1, IKBKB, DYRK1B, MYLK, RUVBL2, APH1A, INSR, MMP8, ITPA, CASP9, DUT, CTSC, BRSK2, ATP1A2, CTDSP1, TUBA4A, GRM7, GLT6D1, MAST3, PRSS3, CCNB1, FFAR1, CBR1, FOLH1, NGFR, GSTP1, LDLR, CD40LG, CTSS, AVPR1A, C3AR1, NTRK2, NPY5R, BRD4, LAP3, ACHE, IGFBP3, P2RY10, RET, CYP1A2, VEGFA, ADRB1, CA1, AURKB, SLC5A7, ABCB4, MMP10, ANXA3, HTR1B, ARG1, FGFR1, KCNMA1, CFTR, TDP1, S1PR3, TUBB3, F10, MAPK14, RPS6KB1, GBA2, MAPT, APH1B, COX6C, SLC47A1, GGT5, CD274, GRIN3A, LDHA, PFKFB3, CCL2, CHRNA4, PTPN2, SRD5A2, CLK2, ALDH2, MAP2K1, NUF2, PLA2G4A, ITGA4, CPT2, ADAMTS5, HRH3, SREBF1, ADRA2B, BCL2L1, LYN, SLC22A2, GYS1, XIAP, SMARCA5, SCARB1, FKBP5, CHRNB2, SIRT1, CAMTA2, TAAR1, ESRRG, HSD17B1, NCOA2, PGGT1B, CYP24A1, RAF1, KCNA5, AHSA1, CCNB1IP1, KCNE1, CYP2D6, NOS2, STAT1, AGTR2, PLEC, HTR1D, ABL1, ITGA2B, TEP1, PDGFRA, AHR, LSS, RARG, TLR8, MMP13, MPI, GRIN2C, COX7A1, STS, GABRG3, PPP5C, PIK3CA, YWHAE, GRIA1, C8G, APC, RPS6KA1, TKT, ODC1, TPI1, ALOX15, CEBPB, ITGB2, NEU3, EGLN3, RUNX1T1, FGF1, CYP51A1, PARP2, PSME3, IGF2, GRK1, NOX4, HSD11B2, PTPRF, IL1B, LCK, COX6A2, ATP5F1A, COMT, HMGCR, CD81, APOB, AGPAT2, NR1H3, PGK1, HTR2B, PSEN1, CHAT, PLK4, SLC1A2, F2R, LGALS3, DRD2, FNTA, PLA2G2E, PTP4A3, CA14, AOC3, PLK1, XPO1, SCD, EGLN1, ITGB5, FLT3, GRM1, CSNK2B, GPER1, GCLC, SLC6A4, BAX, LPAR4, TYR, MIF, MC4R, GSTA1, BIRC5, GRM5, ADRA1B, EIF2AK2, DYRK2, ADORA3, STAT3, NR1I2, LIPE, SYK, NR3C1, GRK3, TRPV1, TOP1, COX7B, PTK2B, HIBCH, SLC1A3, ACACB, FGFR3, CCR1, CACNA2D1, DAO, ACO2, TNNI3K, HTR7, ABCB1, HTR5A, MB, DPP4, CYP1A1, FAAH, HSD17B3, CDC42, TRPM8, PDE10A, AURKA, CALCA, NR0B1, P4HA1, NTRK1, DPEP1, CA3, DDO, CXCL8, CCNE1, PIK3C2B, CISD1, NPM1, PSENEN, CFD, NPC1, TYRO3, CECR2, LDHB, NFKBIA, TLR7, ITGB6, PRKCG, TNNT2, CA6, HTT, MARK1, FCER2, GPR119, GNPDA1, GCGR, DYRK3, GABRD, WNT3A, UGT2B7, GABBR1, SNAI1, HGS, RNASE1, PEPD, SOAT2, MMP9, HOXA10, CDC25C, MAOA, CDK1, SLC8B1, SCN5A, NR2F1, TYMP, CFLAR, AMY1A, BACE1, LIMK2, MGST1, FASLG, FECH, HCRTR2, GBA1, ALK, PDE3A, GRIK5, MAPK10, METAP2, MAP2, LARS1, SPHK1, GRM3, IDH1, CNOT7, PTGFR, ITGB3, GPR84, GABRA5, TBK1, CLK1, EPHX1, USP47, NFKB1, PTGS1, PHF8, CA5A, PLA2G4B, HPGD, GSTM2, ATM, CHRM4, HPRT1, GRIN1, UBA2, GSTK1, PBK, DUSP3, TACR3, USP7, ITGB1, PER2, KRTAP5-2, SLC37A4, FABP3, ESR1, RGS4, CA4, SSTR1, KCNN4, PTGES, HDC, MT-CO3, PRKD1, RARB, SLC6A3, EEF1E1, SAE1, KDM4E, SOAT1, PDE2A, MS4A2, GABRB2, FABP1, SCN2A, NCOR1, TK1, P4HTM, PLA2G2A, EDNRA, GABRE, LPL, ANXA1, ANPEP, ATF2, CYP17A1, CYP2C9, AMY2B, ALB, CRHR1, AKR1B1, HDAC8, CDA, BRD9, CDC7, FLT4, NCSTN, CXCR1, QPCTL, P2RY12, PDE4D, RNASE3, HAAO, GRM2, ALDH5A1, UGCG, NOS3, SELE, ENPP2, LTB4R, PGR, CYP19A1, DNM2, CXCR2, CS, IKBKE, FGF2, PARP1, PYGM, RPS6KA2, GABRG1, RXRB, SERPINA6, PRKCH, TTL, TIMP1, PTGER1, EGLN2, ESRRA, RNPEP, GPR35, LPAR3, DAPK1, HPN, CYP11B2, SLC22A12, APOA1, IL6, SLC1A1, MPO, ST6GAL1, SCN9A, AKT3, DIO1, CYP3A4, MGLL, RELA, GRK5, ADRB2, GRK2, GPR34, HTR4, PIN1, KLK5, FADS1, MAP4K4, SIRT3, GSTA2, PTPA, AKR1C1, TNFRSF1A, BAZ2B, EGFR, TACR2, S1PR5, UCK2, GLI1, TRPC6, DGAT1, MAP2K5, TYK2, SLPI, LCT, FPGS, EPHX2, ADRA2C, LTA4H, ADA, CSK, DNMT3A, CHRNG, ITGA5, KDM5B, CCR3, IGFBP1, LNPEP, EDNRB, HPSE, NFKB2, CDK8, SQLE, PDE4B, ALOX5, GABRG2, NQO1, CCND1, PIM1, ATP12A, GRIN3B, DRD1, PLA2G10, PTPN6, BCL2A1, VCP, CTSE, ALPI, PABPC1, ADH1C, CRYAB, PDE6D, TNNI3, LSM6, FKBP1A, ST14, MKNK1, PLA2G1B, GRK7, IMPDH1, ADK, GRIN2A, SHBG, ECE1, COX6B1, FABP5, GRK4, SFTPD, PSEN2, GCK, HS3ST3A1, LIMK1, ACP1, SIRT2, TGFBR1, MTNR1B, SSTR2, MMP14, CCNE2, TYMS, ENPEP, PIM2, VDR, CSF1R, GABRA1, PRKCE, TNF, PTPRG, ADH1A, SLC6A12, ADSS2, SLC8A1, CSNK2A1, CNR1, IL2, HCAR2, QTRT1, ABCC9, NAE1, CHRM2, POLB, CCNA2, CTSA, IDO1, TOP2B, ALOX5AP, AVPR2, F9, CTSD, COX5A, ROCK1, CA9, PIK3CG, NAAA, NOS1, HSP90B1, MAPKAPK2, OAS3, GPR55, SCNN1A, GABRQ, FABP2, MPG, PDK1, CA12, HSPA1A, BRAF, PTGER4, AKT1, CASP7, KRTAP5-3, DYRK1A, GRIA3, BUB1, CA2, RARA, IL4, NRP1, F7, APEX1, SLC22A6, TNFSF13B, TTR, SLC28A2, GABRA4, NPPB, PRKACA, GABRA2, BCHE, SHH, SRC, PKM, AAGAB, GRM6, STK17B, FNTB, PLAT, SLC5A1, KCNH2, SLC22A4, PTGER2, GLRA1, APRT, SLC22A5, CASP2, CLK3, MAPK3, LGALS7, GLB1, PPP2R5A, AHCY, DDOST, CX3CR1, KCNJ11, HSP90AA1, HAO1, CRAT, STK17A, FXYD2, MERTK, GRIA2, MST1R, GLTP, KCNK3, HSD11B1, PCOLCE, FTO, AKR1C2, NOD1, PPP3CA, CDC45, CDK3, LCN2, NISCH, GABRB3, CHRNB4, TRPC3, COX7C, NCOA1, SLC2A4, MTNR1A, F3, ME2, PTPN7, RIPK2, KDM2A, PRSS1, HK1, KLK1, MAP3K9, GNRHR, VHL, LRRK2, NEK6, ADORA2B, GPBAR1, TLR9, ESR2, FOS, PPP1CA, FSD2, SLC5A2, TERT, OGA, CHEK1, ATP6AP1, IDH2, GSK3A, CTSL, CHRNA7, OPRD1, ATP1A3, RB1, S1PR1, DTYMK, MMP1, TGM2, TRPA1, NR3C2, ALPL, DRD3, TMIGD3, ERN1, TBXAS1, GRIK2, ADRA2A, CXCR3, CROT, EIF6, MAPK8, HNF1A, SLC6A2, FLT1, PTGDR, MMP12, CLK4, ACADM, ZFHX3, PTPN22, FASN, PGA5, SRD5A1, ATP5F1C, KCNQ1, HTR1A, CASP6, LIPC, COX5B, PTPRC, RORC, MAPK11, SLC2A1, CPA1, GSTM1, MAPK1, PTPN11, TSPO, AXL, CDC37, GRIN2B, CYP2J2, EPHB4, ROCK2, UGT1A1, GGH, PIK3C2A, IRAK4, AKR1C4, IKBKG, PDE4C, ATP5F1B, ESRRB, P2RX3, LPAR1, HDAC2, NEU2, NCAN, PKN1, PLK2, REN, ATR, CCNB2, BTK, SNCA, F2, CDK6, PPARA, ANG, CYP3A43, CSNK1A1, S1PR2, JAK1, CHRNA2, DRD5, PRKCA, KDR, BHMT, MET, LCTL, PPARG, FABP6, PTGS2, PTGDR2, CTNNB1, HRH4, DRD4, MME, CASR, TNKS, ACACA, RPS6KA5, UPP1, JAK2, PCNA, KIF11, BDKRB2, ABCC1, SSTR3, CHRM5, ITGAV, IL13, TPMT, CYP2A6, RAC1, CA5B, PRKDC, ADORA2A, CCR4, CDK4, ADORA1, AMY2A, BBOX1, HTR6, HRH1, MVD, MTTP, PDGFRB, DCTPP1, FUCA1, KLK3, PRKCZ, HSP90AB1, GRIK1, PPM1B, CRYZ, PTPRCAP, BACE2, CES1, LGALS4, SLC13A5, MBL2, GLRA3, GSR, ADCY1, RAP1A, SULT1E1, AMPD3, G6PD, ADAMTS4, GABRP, PON1, NR0B2, NEU4, STAT5B, SLC16A1, YES1, CHRNA3, CES2, CCR2, LPAR2, MMP2, BRDT, PPP1CC, ADH1B, FBP1, IGFBP4, NMUR2, HSD17B2, CAPN1, IMPDH2, CAMK2B, CAT, TEK, ALOX12, NEK2, ACE, IFNB1, PDE1B, POU2F1, RXRG, FABP4, TTK, TACR1, LGALS8, TOP2A, PIM3, SLC5A5, IFNG, MAPK9, F13A1, CA7, KDM4C, RORA, CCKBR, TYRP1, MT-CO2, ACLY, TUBB, PRF1, HNF4A, PLA2G2D, PIK3R1, IGFBP2, TMPRSS15, CCNH, SLC16A3, KAT2B, SSTR4, PGC, PDPK1, BCL2, PLA2G4C, PDE9A, FYN, KDM5C, HCK, CSNK2A2, CASP8, SGK1, RBP4, KDM5A, ADRA1A, TNKS2, EP300, CHRND, PPM1A, GHRHR, PDE5A, BRD2, DHFR2, SLC33A1, BRD3, CDK5R1, AGTR1, PLAA, SMO, TNNC1, FGR, SLC25A20, RXRA, JAK3, AR, ABCG2, PRKCD, KIT, POLA1, CDK7, KDM4D, MT-CO1, MDM4, CPT1B, LGALS2, HIF1A, VKORC1, CDK2, CDC25A, KDM6B, ADRA1D, TH, CCNA1, PLK3, HTR2A, CDH1, PRKCQ, PTAFR, PYGL, G6PC1, ERBB4, GRIN2D, SULT2B1, PIK3C3, GLRA2, HDAC3, ABO, GABRB1, CASP3, CTSK, PIP4K2C, PRKCI, IGFBP6, QPCT, CHRM1, CCNT1, HDAC6, CYP8B1, PIK3CD, ADAM17, PSMD3, YARS1, KANSL3, GC, HSPA2, SLCO1B3, PPARD, DHFR, CA13, PTPN1, KDM1A, NUAK1, NR4A2, MLNR, TNK2, KLK2, NR1I3, APP, CELA1, CYP11B1, THRB, GAA, COX4I1, PTPRB, THRA, PLG, KDM3A, KMO, FDPS, PGD, SF3B3, NAALAD2, CSNK1D, CLEC4E, RPS6KA3, MGAM, SREBF2, HSD3B1, LYZL6, HMOX1, GUSB, AKR1B10, AZIN1, GRB2, PTGER3, CDK9, MAPK12, ERBB2, ADRB3, CHRM3, GRM4, ABAT, MMP16, GRIK3, ITGAL, ALG5, CNR2, LIG1, PRKCB, SULT2A1, NR1H4, OPRM1, ELANE, MDM2, OXTR, GNMT, NFE2L2, UGT3A1, CYP2C19, NPBWR1, ATP1A1, GFAP, CASP1, FPR2, MCHR1, NUDT1, MSLN, GABRA6, SLC25A29, PRLR, HTR2C, AKT2, GCKR, PDE6A, PORCN, S1PR4, MAP3K14, DBF4, ICAM1, TP53, SERPINE1, GRK6, RASGRF2, SLC10A2, FPR1, CTRC, HAS2, PLEKHA1, EPHA2, GRM8, KDM4A, CHRNA1, PIK3CB, SIGMAR1, F11, SOD2, ADCY2, IGF2BP3, MTOR, TRPM2, IL4I1, CDC25B, EPHB3, KISS1R, SLC10A1, MMP7, HDAC1, IL2RA, CRH, KCNA3, ROS1, PDE8B, PDE3B, ATIC, MMP3, CTSB, HRH2, PRMT3, EIF3F, CHRNB1, BAD, HDAC10, CYP27B1, DNMT1, HTR3A, AKR1C3, GPR17, SOD1, ITK, NUDT9, CCNB3, ITGB7, NQO2, PPIA, CDK5, DCK, PREP, GRIA4, CYP7A1, SSTR5, CDC20, PDE7A, GLO1, SLC29A1, CD38, KHK, IGFBP5, MDC1, CDKN1A, TLR4, MAOB, JUN, GSK3B, PTPRS, CTRB1, XDH, PTK2, GABRA3, CCND2, TBXA2R, PTPRA, PPP2CA, AKR1A1, CREBBP, SIGLEC1, BRPF1, SLC9A1, PDE4A, SAFB, NAT1
